Source: Rummagene, which extracts columns of genes from supplementary tables. Genes are given as human symbols even where the study used another organism, and not in the table's order.

Genes (13): AEBP2, BTBD9, DBNL, EMSY, GATAD2B, GK, MEF2D, PRICKLE2, PRR12, PSMD11, TBX1, TRIM66, VPS18
Column: pone.0331479.s008.docx-0-TargetScan

Genes (25): AKTIP, CACHD1, CDKN2B, CERK, CMTM6, CXCL16, DCAF5, EIF2AK3, EVL, FAM171A1, FBLN5, HAPSTR1, KIAA1217, LETM2, LUZP2, MAU2, MEGF6, MEX3C, NEDD9, RNF217, ST8SIA4, TARP, TBC1D9B, UCK1, USP46
Column: pone.0331479.s008.docx-0-miRDB

Genes (27): ABCB1, ADAM10, AKT1, ARPP19, BCL2, CA1, CPNE3, CRP, DCBLD2, DGCR8, ERH, ETS1, FNTA, FRZB, HELLS, IKBKB, IL6R, KDM7A, MMP2, MMP9, MYC, PKD1, RAB14, ROR2, S1PR3, TMED7, UBE2H
Column: pone.0331479.s008.docx-0-miRTarBase

Genes (6): FBXO33, PMM2, S1PR2, SAMD4B, TTN, VAPA
Column: pone.0331479.s008.docx-0-TargetScan_miRDB

Genes (6): ATF2, CAB39, CDKN2D, MIF, OSR1, PSMB8
Column: pone.0331479.s008.docx-0-TargetScan_miRDB_miRTarBase

Genes (782): AAK1, ABCE1, ABTB2, ACER3, ACKR3, ACOX1, ACP1, ACSL3, ACSL6, ACTN1, ACVR2A, ADCYAP1, AEBP2, AFF2, AGL, AGPAT4, AGPS, AHCTF1, AIMP1, AKAP11, AKAP5, AKAP7, ALDOB, AMIGO2, ANKRD13C, ANKRD26, ANKRD44, ANXA7, AP4E1, APBB2, ARAP2, ARFGEF1, ARFGEF2, ARHGAP12, ARHGAP23, ARHGAP29, ARHGEF12, ARHGEF6, ARID5B, ARMCX1, ARPP19, ATAD1, ATG12, ATP2B1, ATP2B3, ATP2C1, ATP6V0A4, ATP6V1C2, ATP7A, ATRX, AUH, AZIN1, B3GALT2, BAALC, BARD1, BBS10, BCAP29, BCAS2, BCHE, BCL11A, BCL2L11, BCOR, BDH2, BET1, BIRC3, BLOC1S2, BLTP1, BROX, BRPF1, BTBD8, BTG1, BTG3, BTRC, C14orf119, C14orf39, C18orf54, C1orf21, C2orf66, C3orf80, C5AR1, C5orf24, CA8, CACNA2D1, CACUL1, CADM2, CALD1, CAMK1D, CASP3, CAV2, CBLN2, CCDC117, CCDC122, CCDC141, CCDC179, CCDC30, CCDC50, CCDC82, CCDC85A, CCDC89, CCL28, CCNG2, CCP110, CCSAP, CCT6A, CD200, CD226, CD36, CD59, CD9, CDC42BPB, CDC50A, CDC73, CDH12, CDH19, CDH8, CDH9, CDK1, CDK13, CDK17, CDK6, CDON, CEP43, CEP63, CERS5, CFAP210, CFAP418, CFAP68, CFL2, CHIC1, CHL1, CHML, CHN1, CIB4, CILK1, CIMIP6, CLASP2, CLEC12B, CLIC5, CLOCK, CLPX, CLTC, CLXN, CMKLR1, CMPK1, CMTM7, CMTM8, CNOT7, CNR1, CNTN1, CNTN3, CNTN4, CNTNAP2, CNTNAP3, CNTNAP3B, COG6, COL10A1, COL11A1, COL23A1, COMMD8, COX15, CPEB2, CPEB3, CPNE3, CPNE8, CPS1, CREB1, CREBZF, CRISPLD1, CSTF2, CTNNAL1, CTNND2, CTTNBP2, CUL2, CXCL6, CYBB, CYP1B1, CYP26B1, CYRIB, CYYR1, DARS1, DBF4, DCAF8L1, DCC, DCLK1, DCUN1D5, DDX31, DENND1B, DENND4C, DGKE, DGKH, DGKI, DIP2B, DLAT, DLG2, DLL1, DNAJB14, DNAJB9, DNAJC10, DNAJC21, DNAJC3, DNM3, DOCK5, DPY19L4, DSC3, DST, DSTN, DSTYK, DYNLT2B, EBF3, EFR3A, EIF1AX, EIF4E3, ELAVL2, ELK4, EMB, EPB41L5, EPHB4, EPM2AIP1, EPN3, ERAP1, ESRP2, ETF1, ETNK1, ETV1, EVA1A, EXOC6, EXPH5, FAM111A, FAM114A1, FAM133A, FAM181A, FAM20B, FAM3C, FAM91A1, FBXO28, FBXO32, FBXO45, FGF14, FGF20, FGF9, FGL2, FMNL2, FMNL3, FNDC1, FNDC3B, FOXR2, FPGT, FRS2, FSD1L, GABPA, GABPB1, GABRA5, GABRG1, GABRR2, GALNT1, GALNT7, GDI2, GDPD1, GFPT1, GIMAP6, GINS1, GMFB, GML, GNAS, GNB4, GNG2, GOLIM4, GOLT1B, GPALPP1, GPATCH2, GPATCH2L, GPR37, GPR82, GPRIN3, GRAP2, GRIA2, GRIP1, GRSF1, GSE1, GTF2H3, GTF3C2, HAND2, HAPSTR1, HAUS2, HDAC2, HDIP1, HECTD4, HEMGN, HFM1, HIF1A, HIPK1, HIRA, HLTF, HMGCS2, HNF4G, HNRNPA0, HNRNPAB, HNRNPLL, HORMAD1, HP1BP3, HPN, HS2ST1, HS6ST2, HSDL1, HSPA5, HTR2C, HYCC1, HYCC2, ID1, IDI1, IFIT2, IGSF11, IHO1, IL13RA1, IL16, IMMP2L, IMPA1, INO80D, INPP1, INPP4A, INSR, INTS6, INTU, IQCH, IRF6, ITGA2, ITGAV, ITGB8, ITPRIPL2, IYD, JUNB, KAT6A, KAT6B, KBTBD3, KCNMB2, KCTD14, KCTD15, KDM1B, KERA, KIAA0408, KICS2, KIF18A, KIF21A, KIT, KL, KLF2, KLHDC1, KLHL4, KLHL5, KRTAP4-5, LAMP2, LARP4, LCA5, LEAP2, LGSN, LHFPL3, LLGL1, LPAR1, LPGAT1, LRIG1, LRPPRC, LRRC40, LRRC8B, LRRC8C, LRRCC1, LRRTM4, LTV1, LYPLA1, LYRM7, MACIR, MAGT1, MAP10, MAP3K2, MAP3K5, MAP4K3, MAPK9, MBD5, MBIP, MBNL2, MBOAT2, MBTD1, MCCC2, MDM4, MED13, MED13L, MED14, MEI4, MEP1A, MEX3B, MFSD8, MIER3, MIPOL1, MLLT11, MME, MOB1B, MON2, MOXD1, MRPL42, MSH2, MSI2, MSN, MTARC2, MTCL3, MTF1, MTF2, MTHFD2L, MTMR6, MTSS1, MYEF2, MYL1, N4BP1, N4BP2, NAA30, NAB1, NACC1, NAIP, NAPEPLD, NAPG, NAT2, NBEAL1, NCAM2, NCAPG2, NEGR1, NEK7, NFATC2, NFYB, NGLY1, NOL10, NOVA1, NR5A2, NRG4, NSL1, NYAP2, OAZ1, OGFRL1, OLA1, OLFML2B, OMA1, OPHN1, OR2C3, OR2L13, OSBPL8, OSM, OXCT1, PABIR2, PAFAH1B1, PAGE5, PAIP2, PALS1, PAN3, PBLD, PBRM1, PCDH11X, PCDH11Y, PCDH7, PCDHA2, PCDHA9, PCDHB13, PCDHB4, PCGF3, PCK1, PCLO, PDE10A, PDE5A, PDLIM5, PDP2, PDZD8, PEAK1, PEX5L, PFDN4, PGAP1, PGR, PHC3, PHF20, PHF6, PHIP, PHLPP1, PI4K2B, PIAS2, PICALM, PIGK, PIGP, PIK3R1, PKD2, PKHD1, PLAG1, PLAGL1, PLAUR, PLCXD3, PLG, PLN, PLSCR4, PMPCB, POGK, POLR1B, PPIL3, PPM1L, PPP1R12A, PPP1R12B, PPP1R3A, PPP1R3C, PPP2R5C, PRDM10, PRDM15, PRDM5, PRDM6, PRDM8, PREX2, PRG4, PRKG1, PRLR, PRMT3, PRRG4, PRRX1, PSMA8, PSMC6, PSTK, PTER, PTPN12, PTPN13, PTPN4, PTPRN2, PURA, PXT1, PYROXD1, QKI, QSOX2, RAB11FIP2, RAB22A, RAB23, RAB27B, RAB39A, RAB39B, RAB3C, RAB6A, RAB6B, RAB6C, RAD21, RAI14, RANBP3, RAP1A, RB1CC1, RBFOX1, RBL1, RBM25, RBM27, RBM46, RC3H1, RCN2, REPS2, RFT1, RFX4, RGMB, RGS2, RGS4, RGS5, RMI1, RND3, RNF11, RNF111, RNF144A, RNF6, RORA, RP2, RPE, RPE65, RPS6KA6, RRAS2, RSPH4A, RSPO3, RTCA, RTN4IP1, RUNX1, RUNX2, SAMD5, SAMD9L, SASS6, SCAI, SCARB2, SCN2A, SDE2, SDK2, SEC24A, SECISBP2L, SEMA3C, SEMA3E, SEMA5A, SENP6, SEPSECS, SFPQ, SGIP1, SH3D19, SHANK2, SHQ1, SIN3B, SLAMF8, SLC11A2, SLC12A1, SLC16A7, SLC26A2, SLC26A4, SLC2A12, SLC2A13, SLC38A2, SLC39A14, SLC4A7, SMAP2, SMIM14, SMIM43, SNAP47, SNIP1, SNRK, SNRNP48, SNX18, SNX2, SNX25, SNX27, SOAT1, SOCS5, SOD2, SOST, SP3, SP8, SPATA6, SPATA9, SPCS3, SPOPL, SPRED1, SPTLC1, SREK1, SRSF10, SS18, SSPN, SSX2IP, ST6GAL1, STAG2, STEAP2, STON2, STRBP, STRN, STX2, STX3, SUCLG2, SULT6B1, SUMO3, SV2A, SYT16, SYVN1, TAB3, TAF15, TANC2, TAT, TBC1D12, TBC1D3H, TBX18, TCERG1L, TCP1, TDG, TEK, TENM1, TERF1, TES, TEX2, TEX30, TFCP2L1, TFEC, THAP2, THAP9, THOC2, THRB, THSD7B, TLK1, TMBIM4, TMED7, TMEM161B, TMEM168, TMEM248, TMEM33, TMEM38B, TMEM50A, TMLHE, TMTC1, TMX1, TNFAIP6, TNFSF4, TNKS2, TOX3, TP53BP2, TP63, TPK1, TPP2, TPR, TRAF5, TRDN, TRIM13, TRIM22, TRIM33, TRMT10A, TRMT11, TRPM3, TRPM7, TRPS1, TSHZ1, TSHZ2, TSPAN19, TSPYL1, TTC33, TTC9, TUBB, TUBB2B, UBE2B, UBE2I, UBP1, UBR5, UFL1, USP16, USP45, USP48, USP8, VAMP7, VDAC1, VEGFC, VEZF1, VPS37B, WDHD1, WDR72, WDR89, WNT5A, WWP2, XK, YME1L1, YTHDF3, YWHAZ, ZBTB21, ZBTB38, ZBTB44, ZC3HAV1L, ZDHHC17, ZFAND1, ZFP30, ZFP36, ZFP82, ZMYM4, ZNF10, ZNF106, ZNF107, ZNF117, ZNF140, ZNF181, ZNF195, ZNF236, ZNF254, ZNF260, ZNF273, ZNF280D, ZNF41, ZNF420, ZNF423, ZNF451, ZNF471, ZNF507, ZNF536, ZNF558, ZNF566, ZNF569, ZNF615, ZNF662, ZNF674, ZNF678, ZNF681, ZNF699, ZNF705A, ZNF713, ZNF746, ZNF770, ZNF780B, ZNF800, ZNF830, ZNF99, ZSWIM6, ZW10, ZZZ3
Column: pone.0331479.s009.docx-0-TargetScan_miRDB

Genes (45): ABCG2, ACBD5, AGMAT, ALDH1A2, ANP32E, AP3B1, ARL6IP1, ATP6V1C1, BID, BMI1, CBS, CCDC14, CCN2, CCNT1, CCT4, CDC25A, DROSHA, DYRK2, EI24, ERBIN, ERGIC2, GRPEL2, HOXA10, IGFBP5, LPP, MRPS30, NFATC2IP, NRIP1, NUCKS1, PPIF, PREPL, PTPN14, RBBP6, RPS4X, RSBN1, SH3BP5, SH3GLB1, SULT1B1, TBC1D15, TENT4A, TMEM117, UBE2D3, UBE2E3, WASF2, YWHAG
Column: pone.0331479.s009.docx-0-TargetScan_miRTarBase

Genes (26): AMOTL1, AR, B2M, CLCN3, COMMD3-BMI1, FRK, HOXA9, IPO7, KLHL15, LRIG2, MYC, NUS1, OBI1, PABPC4L, PRKAA1, PTAR1, RAB1A, RNF44, RPS6KA5, SUB1, TM9SF3, TNPO1, USP46, VSNL1, ZFX, ZNF431
Column: pone.0331479.s009.docx-0-TargetScan_miRDB_miRTarBase

Paper: PMC12396705
